Paper: PMC3216894 (part 2 of 2)
Gene lists read by software from the paper's tables and supplementary files (Rummagene). Names were converted to human gene symbols, whatever the organism studied; row order is not kept.

Column: 1471-2407-11-450-S1.XLS-genes_to_excel_20090528-P2_N_k27
Genes (1609): HOXD12 TP73 AS3MT CPLX2 KCNJ4 NOVA2 RAX ARHGAP6 MYRIP BMPER KLK12 SNCA REEP1 ANKDD1A CCKAR CDHR1 CSRP2 DNAH11 CHD5 HES3 HOXC6 ARSI SEMA5B RNF39 KCNJ12 AQP5 CNMD INHA CPNE4 COL22A1 LEP FADS2 FMN2 DUOXA2 IRX5 NR2F1 SLC35F3 GUCY1A1 GSC PGM5 LINGO1 ABCC8 OLIG1 NFASC MAF TCEAL2 NANOS2 MAP6 FOXL2 CSMD3 PDE1B SPAG6 HYCC1 UCHL1 ECE2 CKMT1A GLIS1 PHACTR3 CCBE1 AJAP1 DUOX2 MAL HOXB8 NHLH2 JPH3 STK32B BMPR1B FYN SYT2 FAM20A NKX2-3 CAPN13 GABRQ RGS17 EVL MCC CADM3 ACOXL EDARADD NRG1 LRP2 CELF4 ANK1 GPR4 OSBPL6 TSPAN33 HBA2 SCN1B TCF7L1 HRK CGB7 TACR1 IL11 RXRG NR2F2 RBPMS2 SALL2 PIWIL1 VGLL2 DLX5 GPR50 C1QTNF4 CKMT1B CDYL GRP ULBP1 HOXB9 LBX1 PDE1C PCDH19 LMO2 CBLN1 LRRN1 OTX1 PHLDB1 TET1 GRIN3A IZUMO1 ITGA5 IGF2BP1 IRS4 LRRC55 SCD5 PPM1E MSC FGF2 A4GALT GREM1 AOC3 VGF PTPN5 COCH HOXC5 SHANK1 HOMER1 MDFI ACTA1 CPNE5 BHMT COLGALT2 CDH22 COLEC12 CCDC3 CACNG3 PTPRZ1 SLC6A2 CYP26A1 VAX2 ARHGEF26 PSD2 NPR3 SLC8A2 TCF4 LRFN5 NMNAT2 MCEMP1 HOXD10 CFAP58 MALL SLC6A5 MED12L TUBB6 EGFLAM ALK TGFBI APLP1 NPAS3 SIX3 PALM2AKAP2 OPRD1 GRIN2D CHST10 DDAH1 PTPRM RAB3B PDE10A LOX SLC1A3 ULBP2 CSPG5 KLF14 CD8A ISL1 GRIN2A WNK3 STAC2 SEZ6L HTRA1 SLC30A10 HCRTR2 PLPPR4 COL11A2 POU4F3 TLCD5 HOXC10 TMC7 DLX4 ATP8B2 EFEMP1 VWA2 STMN4 HSPA4L AMOTL2 GPR85 HBA1 FRMD5 NDRG4 EFNA5 LGI2 STRIP2 RSPO3 HHEX CTNNA2 IGFBP6 INSRR PHOX2A ADGRV1 SFRP2 GAD2 ROBO2 SHOX CYP2A7 LTBP4 TFAP2B DCHS1 MAFA OXCT2 PAQR9 LZTS1 SCNN1G CACNG8 NKX6-1 SLC24A4 C1QL4 RGS7 TMEM163 APOB CYP24A1 GREB1L OTOP2 NEGR1 SPIB GOLGA7B DKK3 TMEM178A IRX1 GAD1 CCNP ISL2 SYT10 CCDC85A TMEM266 SLC13A3 PAX6 PAPPA SCTR SOX21 SAMD14 RIMS4 KIRREL2 TRIM63 TRPM8 GABRA4 ALX3 SERPINE2 EHD2 PCOLCE2 TPBG LILRA6 DGKI PLAAT5 GBX2 CPXM1 HEMGN PODN SMARCD3 CECR2 SERPINE1 TCF7 PCDH20 GLB1L3 BOC IQSEC2 ALKAL1 SDC2 CALCA TDRP SEZ6 OSR1 KRT28 SGIP1 NEURL1 DLGAP4 NPY2R SIM2 PGA3 CLCN4 RIMS1 COL25A1 OPCML CADM1 RESP18 CDH4 BRSK2 ADAMTS1 SPEG AMPH BHLHE22 FZD3 MMP25 THPO CACNG2 LMX1A BEND5 MCTP1 GLDC DAAM2 ATP12A LHFPL4 NTNG2 NLGN2 ROR1 CCDC185 HLA-DOA SNAP91 ANTXR1 RSPO1 NRSN1 NCAN TMEM200A ARPP21 B3GALNT1 IL9 HOXB2 ATP5MC2 LGI3 KLK13 NTRK2 DMRT3 KIRREL3 HCRTR1 ODAD2 HLF TRH GDNF NEFM ZNF536 NEUROG2 FRMD3 MPPED2 FGF8 ZNF365 PTPRT LAMB1 SLC1A2 ST6GALNAC2 SALL3 CMTM2 POU3F4 BMAL2 SGK1 ST6GALNAC5 SV2B COL2A1 ASCL1 ZIC3 ZFYVE28 CDH2 ANKRD34A HOMER2 POU2F3 DPYSL2 ZNF804B SOX11 RSPH4A DMRT1 THBS4 MUC3A NKD2 DDIT4L POU3F3 DOCK8 TESC GPR162 BMP4 CERKL ASIC2 CBLN4 ZEB2 GFI1 AKAP12 DTNA SCGN ERICH1 SLITRK2 SAMD3 SLC6A1 DPYSL5 HIF3A TAFA4 LMO3 VSX2 COL6A3 ABTB2 DLG3 LHX6 NRN1 CCN1 KCNN2 FN1 CNTFR NEUROG3 TAFA2 ST8SIA6 KCNJ5 ZIC4 SELENOV ATP1A3 TSPAN5 ROR2 ZIC1 TMEFF2 FOXD4L4 DNAJC6 FGF10 ANKRD24 SP8 RFX6 CHRM4 ST8SIA1 GALP LARP6 KRT34 CCDC178 CYP2A6 ANKRD35 COL16A1 NRG2 DLX3 HOXC4 IFNL3 ANO1 CLPSL2 DACH2 CTSV STOX2 RORA ADORA2A DOK5 CXCR4 FLT4 CHODL MEOX2 ONECUT1 FBXL7 FSTL1 MSX2 GABBR1 FSTL4 CLDN10 TFAP2A GAP43 DNAH2 AK5 RNF150 PKHD1L1 IL17RD ONECUT2 ADARB2 ITGA11 PTGER3 DBH NTN1 PLCXD3 GFRA2 SLIT1 KCNK13 KLHL14 TMEM47 ZBTB8A SCUBE1 SLC1A1 GPR83 IRX6 RGMA ANOS1 PCDH17 LHX9 ANKS1B NES SHC3 EMX1 GJA9 FEZF1 NPPB AQP6 EPHA10 KCNG1 FSCN2 PCDH7 WNT6 SCN8A EBF1 PTPRU PRODH GABBR2 TSLP DNAJB8 GPR101 SPON2 KRT1 POU3F2 KRTAP10-4 GATA1 HAND2 ROPN1B DST KCND2 TMEM108 CAMK2N2 FRMD4A PRDM8 CITED1 RELN NRIP3 GPRC5B BSN EVX1 PDZD2 TRIM36 TBX5 ETNPPL CEACAM4 SPATS1 PAPOLB ADAMTS2 HOXB6 CD70 EPX RYR2 CHRNA3 DMRTC2 NXNL2 IGF2BP3 RAMP1 SRRM4 MEIS2 LYPD1 PGA5 MIXL1 RAPGEF4 PREX1 MYOG FOXN4 GRIA1 FGR EFS PKIA NXPH1 MT3 RGS9BP RSPO4 GALNT16 FLI1 LHX8 AIPL1 RBP1 KRT9 FLT1 TBX15 LMX1B KCNK10 RBMS1 GALR1 STXBP5L MYH11 STK32A IGFBP3 NR1H2 FGF14 CLEC14A ERBB4 ST8SIA2 NKAIN3 ZMAT4 S1PR3 DMRTA2 KIF17 GHR KCNH3 TCERG1L SYCP2L NGFR CHST8 TRPC6 AUTS2 ADRA1A VEGFC EPHA6 GDF10 CYP11A1 SKAP1 DYSF KLK11 ECRG4 KCND3 SLITRK4 VSTM2A ATRNL1 UPK2 DMPK DPY19L2 CDH8 ZIC2 STX1B SYN1 PTF1A ESYT3 HVCN1 ADAMTS9 OR4D1 PDE4B JAKMIP1 RASL10A SLC6A11 DPP6 MYT1 RHBDL3 HOXC8 PTPRO KCNN3 KIFC3 FMNL3 HOXC13 DOCK10 PCSK1 SIX1 ASIC1 MYH6 PGGHG TIMP3 SDR16C5 TSHZ2 LRRC15 ZNF483 DLL3 SLC35G2 ALDH1A2 GPC6 KLK8 TNFRSF8 PTPN13 ADAMTS18 IGSF21 GPRIN2 KDELR1 VWCE KCNH8 ROBO1 CHST1 MUCL3 ADAM23 DUSP5 COL19A1 CALCR PKNOX2 ADCY5 SEC14L4 CACNA1A PRIMA1 ACADL BCAT1 DGKG TMEM222 LRFN2 TNNT2 ATOH1 FOXD4L1 CAMK1G OLFM2 TAFA5 NXN DPYSL3 PTPRF FEV SLC16A12 CACNG4 GLP1R PLAAT1 KCNK3 VAV3 SIX2 ALDH1A3 AGAP2 GSC2 WT1 EDNRA CYP2A13 PPP1R14C HES2 AMER2 GFRA4 PAQR6 ACP4 NEUROD4 ARK2C DDT FERMT2 CRX GNAL SYT5 SUSD4 STC1 TFAP2D COL1A2 SLC10A4 NRCAM FOXC1 HRH2 ISLR2 UCP1 SORCS1 LMOD1 ART1 EMILIN2 DIO3 GPR84 ELAPOR1 NELL1 TFPI2 CD34 GRK3 SLITRK3 KLC3 BAALC EVX2 RGS20 GRHL3 TBC1D3C FAM163A LMO1 ELAVL2 NPY GJA5 SLC9A3 AHSP DLX1 NPHS2 KLK9 NPBWR1 KLK10 IZUMO2 CHAT IRX3 PLXDC1 NPY1R COL18A1 GPNMB PDE2A HOXD9 IL16 TMEM59L CFAP161 MMD2 THY1 CA10 EPB41L3 SOX2 CDK5R2 ESX1 CNTNAP3 PCDH11Y RAB37 PRG2 MT1A DUSP26 KRT73 KCNF1 ADCY8 DRD2 STC2 PRICKLE1 LRAT CNFN GPM6A OLFML2B KIF5C PRRX1 FNDC5 FOXC2 SIX4 ADRA1B CREB5 LRRC71 NGF MYOM2 QKI NCAPG2 FXYD6 CPEB1 CGB8 SLC12A4 PAPLN RASSF5 BSPH1 GALNT9 GRID2 SMIM43 BCAN SLIT3 SOX3 TMEM74 ARHGAP9 CFC1 SPOCK1 TBX1 KLK14 TAL1 LIN28A LRRTM1 ELMOD1 GALNT18 ZNF574 BMP6 SOX14 SFRP1 OTP EXOC3L2 PLAT FXYD5 YPEL4 TLL1 ZNF232 KCNA2 MLPH PDE4DIP OXTR GPRC5A LAMA1 RPRML FAM43B HCK ROBO4 TUBB2B SBSPON SMOC2 FFAR4 HAPLN2 TMOD1 CNTN2 CHST15 SULT2A1 HBZ CH25H TLL2 MLNR ROBO3 FNDC4 FBXO27 GJB2 ST8SIA3 FEZ1 LILRB3 UNC5B PHF21B WSCD2 CDH3 ZNF804A KLF7 GSDME PACSIN3 DACT3 PCDH10 COL24A1 PDGFRA TNNT1 CRHR2 GALNT14 TMEM74B ANKRD45 ANO2 RASGRF1 C1QL3 EPHA7 LAYN NFE2 MDGA1 TNFRSF19 ST3GAL6 POPDC3 RIPPLY2 COL8A1 ANKRD34B AFF3 VAX1 CSMD1 CCKBR RAI14 HJV SYCN KCNK4 POU4F2 FGF3 PCYT1B MPP2 SLC4A3 FRMPD1 KCNJ9 LHFPL3 SOX5 DBX1 KRTAP9-4 TSPEAR FAM78A PHYHIPL LYPD4 KCNK17 SST SLC18A2 CELSR1 B4GALNT4 KLK1 HTR1B KCTD8 NPY5R R3HDM4 GATA3 KLRG2 CAVIN3 SH3GL3 KREMEN2 FEZF2 ABCC9 CILP2 GRIA3 GATA4 TWIST1 FOXE1 CRHR1 CA14 GRIN2B BARX1 ARHGAP10 TMEM145 WNT5A CRYBA2 L1TD1 KIT RASSF2 CDA NSG1 DNER SLC6A15 WWTR1 ZDHHC11 DSE LIX1L INSM1 SPOCK3 SPRED3 TBX20 ADGRG1 TBX2 GIP TCHH TCHHL1 B4GALNT1 KCNQ5 PTH2R CDH6 GATA6 SFRP5 FOXD3 OLIG3 DIRAS2 C14orf132 LPL ANKK1 PRSS16 TRIM9 CHST2 MAGI2 TCEAL6 PCDH11X SPART CARTPT BSND IGFBP2 EPHA8 AGTR1 MPHOSPH6 GRIA2 IGFBP5 HS3ST3A1 ADCY2 ST6GAL2 KCNA6 MYOCD PDE4A ELANE DMRTB1 ALX4 CORO2B KCNK12 PAX1 ARHGAP29 HTR6 RORB SLC17A6 PADI4 CRCT1 FGF5 CLEC11A ATOH8 FBLN1 SLC8A3 PLD5 PAX4 SFTPC MME CTNNBL1 CYRIA PRKCG ELOVL3 CELF3 HOXD13 CNNM1 HAND1 SLCO2A1 UNCX NCALD GFI1B KATNAL2 COL12A1 DCTN3 KISS1R CHST3 FAM131B HOXD8 RNF180 MMP16 SHE PHOX2B C1QTNF2 DSCAML1 HOXB13 MSX1 HOXD11 CGB2 HPSE2 JAM2 ALOX15 WNT10A HHIP IGFBP1 TBC1D21 KRTAP9-8 ADGRB2 ELOVL4 MDGA2 ATP2B2 LUZP2 APC2 UNC5C ARX EBF3 NLRP1 EMX2 EYA4 SIRPA NR2E1 SERPING1 ARID3C SLC16A7 PRDM6 ITGB3 DRD5 EVA1A TRO NOVA1 TBC1D3G OTOP1 SLIT2 ADGRL3 SMO CNPY1 HAP1 GARIN1B USP2 KRT75 CMTM3 KCNH1 KCNH5 KALRN LHFPL6 PITX2 WNT10B ITGA9 SYN2 HMCN1 PTHLH DZIP1 ZNF114 TBR1 EPHB1 ATG9B CACNB4 NRROS AQP9 ISM2 PRDM12 HOXC11 COL4A3 FAM89A NRXN2 BEND4 TMEM255B BMERB1 CD177 RASD2 MEGF11 IGF2 SLC34A2 KLK2 PLA2G7 MEDAG NUDT11 TRPC4 PPP2R2B TBXT HLA-G DTX1 ADAMTS12 CYS1 BRINP2 CTTNBP2 TAC1 DLX6 KIF5A SKOR1 DRC11 SGCE IGDCC3 COL23A1 RFTN1 IL1RAPL2 SNAI2 MAP1B LRRTM3 NEUROD2 EGFL6 ADAMTS19 KRT19 ADAMTS8 CHRDL1 BLVRA GHSR RGS9 PCSK2 BACH2 SHISA4 SLC5A8 ACKR1 COL4A4 GPR62 NXPH2 TSHZ3 TRIM67 FAT4 EN1 DLK1 TMEFF1 RHOH RFX4 MMP2 DCC GRIN3B RDH8 MGAT3 PLXNC1 MYO3A MATN4 ACAN RIPPLY3 C6orf141 NEFH F13A1 ATP6V1C2 MARCHF4 HAMP TBX21 TMEM130 MKX CDH13 AHNAK2 GPR37L1 COXFA4L2 CNTN5 SLC32A1 CRABP1 CCDC177 KCNS2 ADAMTS7 NKAIN4 CCDC170 S1PR5 ASTN1 HTR2A CBX2 HBM FJX1 KRTAP4-12 APOE SPTSSB SMOC1 LAG3 HIC1 FOXD1 TRIB2 GRIK2 TMEM132E NOTCH3 PRDM14 CCK CACNA2D3 GNAO1 KIRREL1 PLEKHA4 CCNO GCM2 AVPR1A ZDHHC22 RPS6KA2 SLC17A7 TRIM71 HMX2 PGA4 MOS NLGN1 GAS1 ETNK2 MYOD1 SEMA7A PAX7 NUDT10 GJE1 FAM124A CLSTN2 FBN3 CDHR5 PDE8B EGR3 FGFR1 KCNQ3 HABP4 PYY DNAL4 TACSTD2 KCNB2 CELF5 DLK2 COL9A1 PAMR1 ACTC1 NCAM1 CRTAC1 CALB1 EPB41L4B SLC30A3 GAPDHS SLITRK5 RIPOR2 IGDCC4 KRT83 PCDH8 RAB31 NMU ADCY1 MYO5A PTCHD1 MYH14 KRTAP10-12 GDF7 MATK COMP POU4F1 TIMP2 THBS2 SLC26A4 LCN8 CNIH3 POMC FGF18 PVALB ELOVL2 KCNK9 VENTX ADAM11 HOXC9 NPTX2 MTCL1 DUOXA1 TLX3 KLK6 RTN1 LAMA4 BARHL2 FBXO17 CUX2 PTPRN2 GPR139 RCAN2 B3GAT1 COL5A3 AMOTL1 PTH1R GJA1 PIANP TNFSF11 FGF20 CALY PYGO1 DGKZ FAM162B GRM4 WNT1 MAMDC2 FBN1 SLC15A1 FST FBN2 FIGN ARNT2 PDX1 PREX2 GPR26 MAD2L2 PRDM13 RYR3 LEF1 SERPINA9 MAGED4 NMRK2 HOXC12 SIX6 PRR7 RTN4RL2 MYH10 NLGN4X GAL PAX5 SCT CHRDL2 LRTM2 PHGDH SLC22A17 ENTPD2 STMN2 HAPLN1 KCNIP4 CSMD2 MCF2L2 RGS7BP ASTN2 TCF15 COL5A1 OTOP3 RSPO2 KCNA1 EGR2 SOX7 JAK3 SLC60A1 MSI1 MINAR1 MMP24 SEMA6D TNC NELL2 BPIFC UBTD1 SAMD4A MEIS3 NOTUM ATP1A2 ERC2 CXCL14 IRX4 LRRC8C PRR16 IFNL2 GPC3 MEIS1 CACNA1C TOX2 MAST1 CHRNA7 PKP1 ABCG4 NRP2 SCN4B CDH23 LPO ABTB3 SYT3 PCDHGC4 NKX2-2 FOLH1 B3GAT2 SLCO5A1 KCNA5 DHH ARHGAP20 VCAN SSTR2 FOXD4 PROX1 C12orf42 NTNG1 GATA2 GFRA1 HPCA KCNJ6 SHOX2 ARHGEF25 MICU3 DSC3 IGSF9 SPSB4 NKX2-1 CNRIP1 PDPN CDKN2A SCN3B NEUROD1 AMIGO2 HEPACAM SFMBT2 UST WNT3 ST8SIA5 TTC9B CACNG6 CACNA1E RAI2 PTGER1 BAMBI PNMA2 RASGRF2 DNAJB5 BDNF RNF182 KCNK2 CR2 ANKRD29 TBX18 PPP4R4 C1QL2 NAV2 TMEM64 CA11 GRM3 ELAVL4 CRMP1 WNT9B RAB3IL1 HECW1 LAD1 OLIG2 KCNMA1 PAX9 DYDC2 PURG CAV1 MOXD1 SCN2B TRIM54 MUC3B ACSL6 CBLN2 CR1 CTNND2 PLEKHA6 DRAXIN GRID1 DLX2 NRG3 PCDH9 OTX2 RUNX1T1 SYT9 RPRM SIM1 SP7 MAPK8IP2 NOX4 ASPHD2 ADD2 NODAL CADPS ICAM5 HOXA11 UCN3 MSRB3 DAB1 GNA14 PDLIM7 SALL1 NTRK1 MTCL3 GSX2 MCOLN3 TFAP2C CIDEA RTBDN ETV4 SNTG2 C12orf56 PHLDA3 TGFB2 LHX5 C1orf94 GFRA3 NEFL HOXD4 ST8SIA4 RET PTX3 ASCL4 CHRNB2 KCNC3 GUCY1A2 SORCS2 KCNAB1 LAMC3 GPR176 KRTAP5-10 CPVL CREG2 CDO1 TSBP1 SYNM NTRK3 RNF175 DPF1 COPZ2 DCHS2 LEPR CHST9 GATA5 GABRB2 EOMES GDF6 RGS6 QRFPR GAS2 GUCY2D SLC12A5 SHC4 GPR158 STK33 CRYGN SARM1 MECOM CLDN1 ACTN3 LIMS2 CYP4F11 WNT2 POU3F1 NRXN3 GFPT2 GPR12 ITGA8 ASIC4 SHH CHRND GJD4 PPP1R1A GABRA2 AIF1L KLK4 PRKACB DKK2 SV2C CYP26B1 RBPMS PRPH MYBPC2 ADORA1 CDH11 HCN4 KCNJ10 FOXL1 CDH7 FNDC1 ALOX12B CYP26C1 NIBAN1 ADAM12 FBLN5 BARHL1 KCNA7 ESR1 SYNE1 JPH4 NKX2-5 WNT16 PAX3

Column: 1471-2407-11-450-S1.XLS-genes_to_excel_20090528-P2_T_k27
Genes (1254): KCNQ3 HLA-DQB1 CSH1 ARMH4 KRT26 MKX SCGB2A2 SCTR KCNG4 TMEM45A UNC5B HS3ST6 LOXL4 PITX2 ASIC2 RCAN2 HOXD3 LOX HOXD12 TCHHL1 DOCK3 ERC2 ADCY5 HCN4 TNR COL27A1 PRB1 NR2F2 ETNK2 RNASE3 LRRTM1 TNNT1 CLC HLA-DOA RHBDL3 PRDM13 PCDH10 SLC1A3 IGFBP3 NDRG4 TFAP2B NOL4 GCNT2 PSG3 CEACAM4 PLAG1 SNCA CARTPT EPHA10 AJAP1 NGFR HOXC8 ATP12A IL6 TBC1D3G RAB6C OR8B12 LHFPL3 ROPN1B TLL2 SYCP1 ADAMTSL1 OSR1 PCSK1N SLC1A6 PAMR1 SLIT3 TIMP3 PAQR9 NPAS1 TMEM91 TGFB2 PNOC NELL2 CD300E DAB1 HOXA2 NEURL1 CCDC185 TSPEAR DLL4 HOXD11 STXBP5L HEPN1 GNG2 KCNN3 DEFA5 GLIS1 GRIA1 LAIR2 MAD2L2 MT1A OTOP1 NEFL WNT3 NXN CD209 MSI1 S100A7 EMID1 A4GALT LRRTM3 RAB6B OR10P1 TMEM74 LAMA3 CPEB1 LCE2C PHACTR1 SPRR2G PDE4A SPAG11A SIRPB1 CHST3 OCM USP6 ROBO2 PSD SLC22A17 SEMA6A MLN COL8A1 KRT3 KIRREL3 PRSS3 DPF3 PGA4 ZAR1 NPR1 BTN1A1 CYP26A1 BRS3 ABTB2 S100A7A KLC3 DPYSL5 SCN4B WFDC2 TMEM163 TMEFF2 MALL SCGB1D4 GPR162 RFX6 LY86 PHACTR3 CD163 POLE SERPINB12 SCNN1G CLEC1A CKM GKN1 POU4F2 GRIN3A AMER2 CACNA2D3 MDGA1 TRB SPATA19 NR4A3 ABCC4 PDYN KRT25 DUOXA1 FLT1 GPRC5B GAL KCNB2 RBMS1 SMARCD3 PABPC3 OR2Y1 LTBP4 IL17RB FGF6 CNFN TEKTL1 DACT2 WT1 CCNP SCN2B GALNT15 MYL2 PTGER2 HOXC4 TBC1D3 ZIC4 GSC2 SIM1 LRRC52 TMEM132E DUSP4 SSTR2 RGMA APBA1 ADAMTS7 RTBDN SLC6A11 MACROH2A2 CTSG LMOD1 CA10 CDK5R2 RYR3 DOCK10 CCBE1 CPVL IGF2BP3 PGA5 S1PR5 CD1E CKMT1A RAB37 LCE1B CBLN1 PSMA7 NEFH CHRNA4 NIBAN1 TMEM108 HOXC11 SMARCAL1 ESRRG LBX1 OR6B2 DLX5 LAMA1 ADAMTS1 ROBO3 NPHS2 TREM1 DEFB105A FRMPD1 PPFIA4 MYH10 LRRC15 ITGA8 CSPG4 LPO PSG7 SMIM43 GATA1 CLSTN2 SIX1 B3GAT2 ANGPT1 DLX1 FRG2 SCNN1B CAMK2A CARMIL2 CCL7 SYT14 IGFBPL1 SCN1B KCNK10 PRIMA1 CRHR1 PRSS1 LAIR1 GFRA4 SYPL2 DLL3 ISLR2 CYRIA GAS2L2 GOLGA6B KCNA7 TRA DLGAP4 PROSER2 KCNJ6 FBLN1 TRPV6 PPARG HRG SPIB CHST15 SCGB1D1 LCE1E BRD3 VGF OCA2 ZNF334 RNF150 PHLDB1 NRXN3 C14orf132 SMAD9 ESRRB GPR84 HAPLN1 KRT6C HGF DLX6 CRTAC1 TREM2 FST GLDC ACKR1 F13A1 NMNAT2 MYH11 FCRL1 IGF2 COX6B2 MASP1 COL16A1 ORM1 NOVA2 DAPK1 EPX ADRB1 IGDCC3 SPAG11B COL25A1 HTRA1 OTP CNPY1 SCN8A PSG4 CMA1 PPP2R2C RNASE10 NCAM1 RBPMS2 GCM2 GPM6B DPYSL3 DLK2 MT1G NPTXR STK32A SPOCK1 CAMK1G FBXO27 KRT28 TPM3 ADIPOQ CLU CNTFR NKAIN3 CALD1 ALDH1A2 GDNF IL17F SLC36A2 BMPR1B SYT3 C8A ADD2 PPP2R2B FRMD4A DMRTA2 KCNA5 WNT6 SOX17 COL1A2 DUSP26 SLC6A4 CPLX2 KRT33B RBP4 OLIG3 SALL2 ELOVL2 PPFIA3 KCNK13 ELMO1 SOWAHB PDE10A VSNL1 SLC30A3 MYO10 TBC1D3C CHRNB3 CACNA1C SH3RF3 TGFB1 OR8A1 FOXD4 WWTR1 GPR139 CEACAM20 IL9 RORA NRCAM HLA-DPA1 MEDAG HNF1B LRP2 FGFR1 KRTAP9-2 WFDC1 ELAPOR1 HFM1 MAP6 MAST1 TSLP PLEKHO1 NPPC NKX2-3 DMRT3 DDAH1 CHGB SMOC1 EOMES TNN SLC10A4 DBX2 TAC3 ULBP1 GPR149 HMCN1 HOXC5 SPATS1 DSC3 SERPING1 OVCH2 GFI1B CFAP95 SLC30A10 TLX1 EXOC3L2 RAB3IL1 RHBG CD207 LIMS2 CNTN2 MTUS2 DNER SEPHS2 ANKRD34B PTGER3 TAS2R40 PSD2 LMTK3 TSPAN33 KRTAP9-3 SCAND3 KCNE1 FCGR2B FEZ1 ARHGAP22 SCGN SLC8A2 CFAP58 SHOX2 GFRA1 RPF1 DNAJB5 CFAP107 LARGE1 CBLN4 KRT9 ID4 CRX SHISA2 CHST6 POMC SLC22A8 STARD8 FAM163A FGD1 SLC6A15 FERMT2 FYB2 LRRC71 MUC3A SLC24A3 HBA1 ANKRD1 KRT27 CCL4L2 CELF3 GAD2 CHODL GRIN2B CAVIN1 CRMP1 DEFB106A SHISA4 RFPL2 LRFN5 GREB1 CASKIN1 RIMS4 SLC13A4 KRT77 MT1H SOX5 TRPM3 DCD STK33 KRT10 KIF5C ITIH2 CTSV TOX2 RNASE2 TNNT2 AUTS2 NID2 SLC32A1 RASGRF1 WNT10A NEUROD6 THPO WNT1 EPB41L4A CYSLTR2 NTNG2 LMO1 CD8B NKAIN4 FOXD4L4 SALL3 PRAC1 LRFN2 TMEM59L KCTD8 UCHL1 ATP1A3 CDH22 ZEB2 PIP5KL1 HOXA13 SCN3B MAL TSPAN8 HOXD8 SLC34A2 HOXC10 SLC17A7 B4GALNT1 TMEM64 LHX9 NKX2-2 NFE2 TNC CPB2 ACADL GALNT16 INHBA TAL1 CCDC3 SEZ6 NT5E WNT5A GPR26 LMO2 KRT74 NPY5R HEMGN CALCA BDNF LARP6 GH2 HAND1 BARHL2 SLC26A5 HEYL IFTAP ATOH1 BPIFB1 SP8 C7orf33 KRT34 GABRA4 MT3 ENPP6 SCGB1D2 FILIP1 SLITRK3 PHOX2A PCSK1 KCNS3 CSMD3 MAPK8IP2 CTNNA3 RAB3B ADCY1 FOXQ1 COL19A1 SYT2 TLE4 NRP2 SLC1A2 SNTG2 KALRN ANKS1B CCL11 ISL1 DNAJB8 NRG2 CRNN LMOD2 DCTN3 PRSS2 CYP2A13 MCHR2 OTUD7A KRTAP5-8 MTCL3 SCN5A ELANE CGB1 PREX2 DBX1 SYNE3 BOC CNMD NXPH1 TACR1 MT1M NEUROD1 CABP1 CACNA1A CGB8 CNIH3 ADRA1A PPP4R4 FAM124A NEUROD2 HRK FFAR4 SLC17A1 KRT19 RGS4 CDO1 CYP24A1 PKD2L1 FOXA2 ZIC1 KIR3DL2 TBXT TBC1D21 USP2 PURG FGF8 PTGFR CD300LB PPFIA2 PTCHD1 BSN ATP1A2 LRRC2 CSAG2 ANTXR1 TMOD1 CDH4 CACNG2 RSPO1 EYA4 NEUROD4 SLCO2A1 PROKR1 LGI3 RAX NOTUM WNK3 HOXA10 SHH IGFBP2 ABCC8 CRYBA2 TCHH LACRT PRODH2 IL10RA MS4A1 HLA-DPB1 ASCL1 BPIFA1 KIF26B KIR2DL3 DEFB132 SLC4A4 COL5A3 MMP24 ADRA2A HSD11B1 PAX6 TFAP2D CNTNAP3 SIX6 TNS1 HOXD1 MYOD1 FCRL5 CYP26B1 HPSE2 PATE2 HOXA9 AK5 GATA6 IGF2BP1 CPXM2 GPR88 RIC3 OR4F16 DEFB107B CR2 SLC6A1 C1QL4 IRX1 SV2C CRABP2 TECTB CBX8 TAMALIN TAS2R39 NXPH2 ADGRV1 PDE2A ATP2B2 OTX2 ARID3C C12orf42 TRPC5 DRD2 SP7 CCL2 TCF7L1 KRTAP9-4 FOXN4 THBS2 HBA2 SERPINA9 SH3GL2 ADCYAP1R1 SEPTIN4 ASIC4 HECW1 MOXD1 FGF5 KIF12 MSX1 CPAMD8 SLC36A3 CD3G ATP8B2 MUC3B IGFL1 DPF1 MCTP1 ALOX12B FXYD6 MYF5 NKX2-1 TCF15 NRXN2 INHA DBN1 LYPD5 DHH KCTD16 KRTAP5-4 MS4A6E RDX ADAMTS2 HES7 EMX2 SV2B PRKG1 GRM1 PKNOX2 PRDM12 CADM1 SYT9 COL9A1 SKOR1 PAX2 CBY2 TFCP2L1 CD5L EHD2 RGPD2 GTSF1 RARB PPP1R1A FAM171A1 CCKBR TMCO5A ASB10 CCDC177 REEP1 RFX4 GH1 KCNJ4 LDB2 PIANP DEFB104A SPSB4 RTN4RL1 NKX3-1 GJE1 PTPRT CPNE4 RHOBTB1 TLX2 HEPACAM HMGA2 SCUBE3 EGFLAM JAM3 ROPN1 BLMH TAFA1 KCNV1 ALOX15 PPIC ST8SIA2 PRR15 SLC12A5 CYP2A7 LGR5 NKX2-5 HOXC9 ECE2 TLE2 DRD3 CACNB4 GPM6A CYS1 RECK OSBPL6 TAT IGF1 EGFL6 HOXD13 COXFA4L2 GAS2 BPIFB4 LHFPL6 KRT24 ZIC3 DEFB119 CLEC12B DRD1 LHX4 AKAP12 IQSEC2 RIT2 RGS9 ESM1 PTF1A DDT DRC11 ESPN COPZ2 IKZF1 PCDH9 KRTDAP TREML4 DACT3 ADARB2 EPB41L4B NES SORCS3 CREB5 IRAG1 CDH13 HYLS1 ARHGEF7 CACNA2D2 TBR1 MATN3 IGSF11 CIDEA STRC CCDC63 PRDM14 HOXC13 FAXC NTRK1 GIP PATE1 GAGE1 PDE4D PGA3 PTPN5 TNXB MGAT5B GALNT14 COL1A1 FRMD4B ARNT2 HOXA6 BARX1 NLGN1 DEFB108B CALY GAD1 DES KCNS2 PTPRN LRRN4 MYO5A ALX4 TRIM43 MFAP2 DEFB128 HAPLN2 INSRR OR1F1 MFAP5 STMN4 LILRB2 SCRT1 EPHX2 SLC24A5 KRT73 RAMP3 ZNF662 CSH2 KRTAP2-4 COL12A1 SRRM4 DIP2C TMEM132D RBPMS BCL11B ZDHHC22 ZNF705A CGB7 PANX3 WASF3 VGLL2 NAV2 HMX2 SIX2 SOBP P3H2 FOXD4L1 MEIS3 FEV ACKR3 HAND2 NPPB GOLGA6A KRT2 APBB1 CCL3L1 HEY2 MOS RSPO2 CLCA1 USP44 STC2 PSKH2 KCNH5 CCKAR UBL4B UNC5C COL6A3 DKK2 NHLH2 ENTREP1 FTMT MYH6 DEFB103A KRT38 GRIN2A MMD2 BMPER MRGPRX1 ISM2 CAV1 LCE2D LAD1 COL4A4 NPY1R ANKDD1A SP6 ALKBH3 ESYT3 COL4A1 HTR2A EVL CHST1 RGS8 TMEM100 KIRREL2 KIT NKX6-1 HOXA11 MYLK PHOX2B HS6ST3 ALKAL1 NOS1 CUX2 POU2F2 VSX2 JAZF1 RTN1 KLK4 UCP1 EGR2 GREM1 GLB1L3 MEGF11 MDH1B TMEM158 PROK1 ATP6V1B2 FN1 TNFSF11 ROR2 EPHB6 RASL10A SIRPB2 SRCIN1 KCNA1 GJB6 KCNJ1 CALN1 GLP1R AGAP6 MPP2 MRAS SCGB1C1 HLA-DQB2 HLA-DRA SHE ATP1B2 GHRHR SCN10A ELOVL3 ANO2 TAFA4 NCAPG2 TAFA2 IL17A SATB2 CFAP161 FOLH1 HOXD4 FRMPD2 POU4F3 GABBR2 ITGA11 LCP1 LHFPL4 RPRM IGFBP5 SSX7 CD1D ARHGEF25 LMO3 CEACAM21 LMX1B SUSD4 VSTM2L MRGPRX4 ENTPD2 ELAVL4 GATA4 PCDH8 PDE4DIP TTC29 SYT13 SLC6A2 CCN1 NEUROG3 ARSI LYSMD2 WAS GPR158 HYCC1 SYT7 ADAMTS12 NMU PRR16 CPA3 PCDH7 ULBP2 PDLIM3 SPAG6 MCC GJA5 HOXB13 OXCT2 NPVF NUDT11 TFAP2A RERG GPR63 KCNIP4 EIF4E3 LGI2 NXPH4 PAX4 GSX2 MUCL3 KRTAP9-8 DRC7 MSX2 PRICKLE2 POU3F3 MAMDC2 SLIT1 HOXC12 SLC22A10 GPC5 GABRB1 BRINP2 C1QL2 KCNH2 SRPX ABCG4 DLX4 STOX2 CTNND2 MTMR6 OTX1 CCL3L3 HELT GPR101 GATA2 FGB ADAM21 STX1B SIX4 IDUA HRH2 GHSR TBX5 NCALD CR1 PDE1B ITIH5 COL11A2 KRT6A KEL ATOH8 DUOX2 NXNL2 SFRP1 SHANK1 RNASE11 USP7 CTNNA2 CLEC1B KCNAB1 RCSD1 ANGPT4 AQP4 ARHGEF15 PLEKHA7 ERG OR4D1 BEST2 PNMA2 NINJ2 RIPOR2 CHRNB2 GPR12 KCNK17 DIRAS2 KLK8 DMRT1 UGT3A2 SLC22A9 RXRG CAMK2N1 DNAJC6 SFTPD SFTPC PTGDR IGSF3 FBXO21 SULT4A1 FCGR1A FCRL4 RUNX1T1 FCRL3 ATRN HTR3E NRG3 ST6GAL2 GPR83 VAX2 ADORA1 IGFBP6 BPIFC NRN1 MYRIP ANKRD29 IL18RAP CHD5 TCL1B TPM1 TBX15 HOXC6 KCNG1 ZIC5 SOX3 TPPP LHX8 KCND3 STC1 DPY19L2 PRSS16 SYN2 TBC1D3B PRG2 TMEM74B PAX3 SLC2A4 TCF21 EVX1 KRT1 GRP NR2E1 HTR4 OXGR1 CKMT1B ANXA8L1 KRT78 TMEM98 RUBCNL HOXD10 CD70 ADGRB2 POU3F2 GNGT2 OR4F17 NFASC KRT84 NOG WNT10B CAPSL CCL4 C10orf53 SMO COL2A1 CHRDL2 KCNK4 MYOM2 HEY1 CERKL LHX5 PAX1 ST8SIA3 DEFA3 SLC24A4 WFDC5 TECTA LINGO1 ONECUT1 CSRP2

Column: 1471-2407-11-450-S1.XLS-genes_to_excel_20090528-HT29_k27
Genes (1132): HGH1 FRMPD1 ILKAP COL6A3 CHMP1A FOXK1 TNF ACOT7 PAX5 CSF1 SLC26A5 ADARB2 RNF115 GAB3 MICA HPSE2 PLAU MC5R PTHLH NEURL1 KIR3DL2 LIF MARK1 APBA2 ENTR1 KIR2DL4 USF2 SIRT7 NRIP3 ZDHHC8 FBLN5 CPEB2 ARL10 CSH1 HLA-DOA KCNN3 CHST8 GOT2 TRIM36 RIMKLA PARM1 IL11 LILRA1 ANKRD36 RCC2 UBQLN3 MTUS2 RABAC1 KHDRBS3 SOCS2 EVC ZNF618 KALRN SLC25A22 PDGFB GPM6B MAGEA6 PLEKHH2 AGXT LRRC18 B4GALNT2 CCDC15 OTULIN TNKS NPTX1 POU2F2 DCLK2 SENP5 CLC HDAC4 PHACTR3 SLC30A3 TAB1 TCF15 TAFA5 FOXF2 MOCS1 HMGA1 DMRTC1 GRIK2 SEC16A TMEM154 IGF2R FZD9 AMIGO1 LHFPL6 NEGR1 ATXN2 C1QTNF2 KLC1 KCNK16 LHX9 MAFA RNASE2 MYOCD GPR42 SORT1 ARID3C TNFRSF11B ELOVL3 IGF1R IL10RA PCBD2 FOXO1 PAX4 GFI1B SLC10A4 MIP ITGAL PDE4D WDR35 LRRC8C GRP PITX3 PTTG1IP HERC3 CD1D LTBP1 LIMS2 CHST10 FGFR1 KLHL14 VPS4A FOXN4 BRD3 ITGA7 MEGF9 TIMM13 ARVCF TLE2 GALNT15 KREMEN2 LDLRAD3 ELAVL4 FGD5 CPVL FOXN3 BPIFB3 IL17RD REG1A HUNK SLC30A10 TRAPPC5 ZNF418 SHMT1 THAP7 ADCYAP1R1 EPHA10 PCK1 CGB7 MINK1 CELSR1 LILRB2 USP43 CCDC185 SLC6A5 RRBP1 NUDT10 TMEM266 LYSMD2 DUT VPREB1 FGD1 TBC1D3B EFNA3 SERPINA9 ARNT2 ACOXL KCNH3 LRRC32 OSGIN2 MAPT HNRNPCL1 TTPA ADAMTS7 TNFRSF1B DEFB128 CCDC63 DLX1 NLRP1 NLRP10 SSX4 CELF5 KCNA7 CTU1 WNT16 LRRC4 KTN1 GALNT18 FN1 STAT5A DCD GMPR SSX5 HLA-C ARL2BP KCNJ2 TMEM163 SPACA3 ELOA2 SIRPA ZAR1 TFRC ATP1B3 MIDEAS HNRNPA3 VWCE CACNB4 FAM124A PID1 CABP1 CLDND2 IL7 LRRC55 ADAP2 CAMK2D LCN8 RUNX1T1 ADAMTS8 PLA2G3 HOXD9 MYO5A MAF1 SLC43A2 INSM2 SFT2D3 HP TFEB MACF1 CAPN6 PRDM4 OPALIN MED30 UBE2M FAM217B C1QTNF5 VSX2 TRIM51 CLDN18 ADRA1B TEX261 WFS1 OTUD1 SCUBE3 TNPO1 FCRL3 CMAS PRSS16 EVX1 LILRA4 NOS2 NIBAN1 IRAG2 PPP1R14C IRF4 BTG3 GLT8D2 CACNG8 IGSF11 TRIM49 TRIB2 UGCG CCN2 PDPN OR8B8 SEMA6D YPEL4 OPN1LW RTN4RL2 PKN3 HDGFL3 MAD2L2 OR51B5 LILRA6 LACRT SYNGAP1 DNAJC4 CRX ADRM1 FNDC5 POU3F2 DDX47 TDRD6 CADPS SCRIB FEV GRIA1 DAAM2 DUOXA2 CNN3 GAS6 MLN OR6B2 LDLRAD4 SPAG11B DUSP10 SOX1 LALBA CASK HRK RNPS1 CYRIB SOWAHC HOXD8 CPLX3 ATXN7L3 OR7D4 GZMM LGI2 SLC8A2 TSPAN5 CNNM3 NPAS3 UCK2 KCNQ5 RAI2 ATG4B MAK IL10 CYB5R2 TNFRSF13B FLT1 ZNF592 SBSN SOX18 CADPS2 PKIG WEE1 CCDC136 ZIC2 ADCY1 HELB TRMT9B PGBD5 TBC1D3C PAPLN ETV7 PTGER4 LDOC1 TBR1 C1R GOLGA8G XPOT SHCBP1L HBE1 AKAP11 OGFRL1 HOXD10 BACH1 TSPAN7 TTYH3 FMNL1 PTPRG GPR31 KRT1 PRRX1 PPP1R3F SKIL MUC1 ATP2B2 TAC3 PFKL ZNF75A ITGA3 TMEM200A SPSB3 SMTNL2 DZIP1L CCR6 RNH1 GALNT7 SYNM TMC2 PDE4B PKNOX2 IL21R SPHK1 TCEAL2 ZNF462 HAP1 LRRC10 LIN28A TMEM121 GFI1 LYSET P2RX3 OR1F1 INHA SUV39H1 CEP43 FZD3 VPS9D1 CT55 ACTC1 MAP9 KCNK12 DDHD2 AXIN1 PRAMEF12 PLK4 CITED4 MAPK1 FLVCR1 PHC1 DNTT WNT10B LRP11 CD33 GPR162 HVCN1 TMEM91 SSX4B USP3 LMO2 SCN3B BMAL1 RALA EMX1 NKPD1 CDC34 SLA CEACAM4 GPR63 WSCD1 SLC17A7 FADS2 ZC4H2 DLX4 DGKG OR2A5 SLITRK2 YY1 RNF152 ABCF1 TADA1 AFG2B TBC1D3 CCL24 CD34 MARCHF3 ADSS1 ARHGEF18 COL4A5 BTK FSCN2 COXFA4L2 CNTLN SYK HEY1 THEM5 ID4 MAGED2 RFX6 MMP25 DGAT1 PKP4 ITGA5 ZNF574 SCGB2A1 CPEB1 ASIC4 MYEF2 PLP1 FBXW8 NDRG4 IRF8 ACVRL1 SSX7 KLK4 MAP1B MCOLN3 HBZ WFIKKN2 GABRA5 NAT8 COL4A4 TUB GPR27 CYP2A13 HCN4 NXPH3 DOK7 ANO2 BLMH PROKR1 LRP2 C4orf17 TCFL5 TLL2 NPTX2 FAM234A NELL2 NLRP13 OPRK1 LGI1 HBQ1 CHIT1 FIP1L1 SLC13A4 GATA1 ITGB3 KCNC1 SIGLEC5 WNT9A RAB28 DSE PRKG1 TFCP2L1 SOBP COL4A1 PRKD1 EYA2 TBC1D3G GPR4 DPYSL2 C1QL1 FAM90A1 HOXD13 VASH1 TOB2 GUCY2D RAB5IF SCGB1D4 TSPAN33 LILRB1 MMP15 MEGF11 HLA-B TECTB ATG10 TBC1D9B FMNL2 HBEGF STK39 HMGB4 AQP4 MACROH2A2 ACHE MKNK2 ADAMTS16 LMOD1 KCNK4 CBX2 NUAK1 TPM1 ARHGEF11 GARIN3 CELF2 KCNH8 PROK1 KLK14 SLC35G2 ZFHX2 PDE4DIP TMOD1 MYCN ADGRG1 ROBO2 GCK SH3GL2 PTGER2 WNK2 CASKIN1 SELENON PMP22 SLC1A3 BCOR HOXD1 POU4F2 SLC6A12 GRK1 ZFP28 PRAMEF8 SEMA6A CCL3L1 CD72 ATP12A CA7 CAMK2B S100A10 PGK1 PRUNE2 HMCN1 SLC17A8 CEACAM20 SOX5 RAB9B PGA4 GALNT9 ADAP1 MVB12B COL8A1 BPIFA3 FOXJ2 ACKR1 SEMA5B INSM1 E2F6 GALNTL5 SYNGR3 ATRN CGB8 TESPA1 SCN1B DNAAF11 FAXC KLK2 DACH1 MAGEA3 GLYR1 CD70 KCNH1 PRAMEF2 CLDND1 SMARCD3 CDKN2AIP MTNR1A PCDHB6 GREB1 CCN4 C1QL4 ZMYND15 ABHD12 PTPRU CNTFR GHR CLDN3 SEC31A S100A7A TKTL1 FGF6 SLCO3A1 PRAMEF1 ALOX15 HSPA4L ELAPOR1 WNT5B SLC4A8 FXYD6 PPP1R17 IFNL1 KCNK10 TARBP1 TG IRF2BPL ADAMTS1 SURF2 SEMA7A SH3GLB1 GTSF1 GPC1 CYP11B1 SLC6A4 RAPH1 GIMAP8 MAGEC2 OTX2 LPO TEX101 E2F7 SCGB1D1 CDX2 GZF1 SEMA6C MAGEC1 METRNL HIVEP3 ABI3 PPP2R3A RSPO1 COL22A1 SIGLEC8 MUC3B BPTF SCRT2 AEBP1 MCUB CYRIA LAMP1 NNMT PDYN VGLL4 PAMR1 HEPACAM DPF3 FRAT2 KRTAP12-1 SULF1 PAQR8 COL4A6 S100A7 COX6B2 KLHL21 HABP4 SCNN1B HAMP ELAVL1 PTGER1 TAL1 LILRA3 CCL3 OXCT1 SERPING1 PPP1R14A SP3 WNT6 KIF17 STAC2 SLCO2A1 MYH6 ABCG4 RUBCNL OPRD1 EPHA2 SOX8 IGFBP2 ACTG2 FATE1 APOLD1 USP17L2 CRTC3 P2RY1 MUC3A PMPCA CDHR1 CYP2A7 ALCAM HS6ST3 EXTL3 B3GALNT2 GRIN2B GNGT2 N4BP2L1 EMID1 SP7 DEFA3 WRNIP1 NCALD PTCHD1 CLK3 EPSTI1 KLF3 CACNB2 TMEM25 ALLC CC2D1A DOCK1 TTLL9 TBCD MEIS3 LUC7L ERBIN FGF23 SYN2 DNAH9 FSCN1 CACNA1A C1QB SLC36A3 ABCC4 CIITA MRPS34 SIGLEC9 ACKR3 MCF2L2 RGS9BP TMEM98 PRDM2 CFAP184 ZFP36L2 ESRRB ANO4 ADCY5 PRMT1 IL18RAP ASTN1 STUM RAB3IL1 DUSP15 PLA2G7 PATE1 DACT1 ATPAF1 ACTN4 LHX6 PCDHA2 CCDC85A BOC ZCCHC24 APC2 PCSK1 E2F5 FGR COL2A1 KRT74 ZSCAN4 GIMAP1 PCDH11X PCIF1 KCNA5 SEPTIN4 BEST2 REEP1 VHL OTOP3 KRTAP11-1 SLC2A9 ZCCHC14 CBLN1 FCN1 KIAA1958 RHOU NANOG SESN3 ROBO3 XAGE5 GLYAT XPO7 ZIC5 ASL MSI1 PAX6 GABBR1 RGPD5 CNNM1 ATP10A LYN LILRA2 ADAMTS9 MLC1 GLIS1 PPP1R1A S1PR5 MT1H SP8 CCND2 ALKBH4 TNNI1 CNFN TBC1D1 SACK1H WAS TPM4 UNC5B VSTM4 XYLT1 FTMT EHD3 ADGRD1 CYP27B1 MAP7 VWA8 COL11A2 GNAZ CREB3L3 NME4 GPR68 MMP24 SYNE3 LHPP TUBA4A SEMA4F SLFN13 NRXN2 GNAL FEZF1 DMKN C5orf24 ZNF232 ARHGEF25 OSBPL6 TMEM158 KCNJ5 OBSL1 EPHX4 VSNL1 RAB22A ODAD1 PCSK9 MICB ZNF276 OLFML2B FBXO6 AFF3 DGKZ POU3F3 QRICH1 COL5A3 PKD2L1 PEPD VAX2 PHOX2B LILRB3 CCL3L3 SPON1 IGFL1 IQSEC2 CYBRD1 HS3ST2 RNASET2 SLC60A1 PIANP SLC16A2 NDNF PHACTR1 PCDHGA9 NEK6 ATRNL1 SYT9 BAMBI RNF220 MOV10L1 SPRR2G TMEM171 B3GALT4 RIMS2 C1S SLCO5A1 CRYBA2 GPHB5 CRCT1 GAL3ST4 TOP2B EXOC2 PGA3 FAM180A SPAG11A MYH7 BRINP2 CYS1 NFE2 SLC22A8 SALL3 FBXL5 HAS3 KIR3DL1 GJB6 TRIM39 LAMC1 GDI1 SYCE1 COL4A2 FAM78A RSPH4A EVX2 SLC12A2 SOCS3 GLIPR2 SV2B TRIM35 SPIB APBB1 SSX3 SCD5 ITGA9 CSNK2A1 ARMH4 RCAN2 KRTAP19-3 KIRREL3 FZD7 ENPP1 KCNE4 KCNG4 MNX1 SPSB1 LRRC15 CORO2B ASPNAT IL16 TNFRSF9 CLEC4F GRIN3B GPR161 OPN1MW HES2 CYP26B1 UVSSA MT1G MARCKSL1 KIAA1217 AGPS ATOH8 NTRK1 GJE1 CREM FZR1 SH3BP5 SLC30A2 CALD1 RAB8B EPB41L1 PGM5 ARMC10 CRTAP LAMA5 ADGRB2 OXGR1 SATB2 BIK CCL4L2 IL17A PROZ TMEM255B C1QTNF7 HEPN1 OR1N1 COL19A1 POLE FST INTS1 TESK2 MPP1 PPP1R13B LRATD1 HENMT1 CD300LB EIF3B PARVG ATAD3A PLXDC2 CADM4 NPY1R NLRP9 NRP2 CBR3 SGPP2 LILRB5 SHOX2 ARTN TXNRD3 GREM1 ZNF7 ZNF331 RPL38 ID2 PAX3 MAS1 HS3ST4 KRTAP12-3 MYOM2 TPST1 ARHGAP22 PGA5 PHLDA2 KLHL13 PODXL KRT73 PCDH20 MN1 CHRNA7 SNCAIP GAS1 ZNF469 ZNF358 STRC DCHS1 NRCAM CFAP58 FRMD4A PRKAG2 CDH13 ATP6V1C2 SIRPG PCGF5 CYP4X1 DVL2 KLF15 CCKBR KLK3 DUOX2 RASEF PPP1R12C USP25 ENTREP1 SLC5A10 TMOD2 MPP2 KCNJ10 PSMA7 TGFB1 FFAR3 HS3ST3A1 OR4D2 CLTCL1 GHRH VAV2 CYP7B1 PKDREJ NKD1 NCAPG2 CSAG2 CFAP46 FAM171A1 ITGA11 SSX2 ENPP6 RAB26 PITHD1 ADD2 LRRC71 ZNF423 TACSTD2 GPR155 C1orf159 FCN2 SUGP1 SAA2 SLC24A3 MDGA1 PCDHB1 CCR2 ZBTB16 TRIM67 PPP1R12B DHX9 DPP6 CHST11 MCRIP2 ANKRD10 HES3 LIX1L PTPRM KLF11 SCN4B CDK5R2 DSCAML1 OAZ1 LRIT1 HYCC1 DACT3 CADM1
